Paper: PMC2174632
Source: Rummagene, which extracts columns of genes from supplementary tables. Genes are given as human symbols even where the study used another organism, and not in the table's order.

Column: msb4100200-s4.xls-Supplementary_Table_3-Supplementary_Table_3_List_of_the_50_genes_which_are_belonging_to_the_MAPK_kinase_pathway_in_the_oncogenic_signaling_map
Caption: Supplementary Table 3
Genes (39): ATF2, CEBPA, CHUK, CREB1, DAXX, IKBKB, MAP2K1, MAP2K4, MAP2K5, MAP2K7, MAP3K1, MAP3K13, MAP3K2, MAP3K3, MAP3K4, MAP3K9, MAP4K1, MAP4K3, MAP4K5, MAPK1, MAPK11, MAPK13, MAPK7, MAPK8, MAPK9, MAPKAPK3, MEF2A, MEF2C, MKNK2, PAK1, RAC1, RAF1, RPS6KA3, RPS6KA4, SHC1, STAT1, TGFB3, TGFBR1, TRAF2

Column: msb4100200-s6.xls-Supplementary_Table_5-Unnamed_1
Caption: Supplementary Table 5
Genes (250): ABL1, AKT1, APC, APP, AR, ARHGAP1, ARHGAP24, ARHGAP32, ARHGEF12, ASAH1, ATF2, ATM, ATR, AXIN1, BCL2, BCR, BDNF, BMPR1A, BMPR2, BNIP3, BRCA1, BRCA2, BTK, CAD, CAMK1, CAMK2A, CAMK2B, CAMK2G, CAMKK2, CASP10, CASP3, CASP8, CCND1, CCND2, CCNE1, CD36, CD44, CDC25A, CDH1, CDK2, CDK4, CDK6, CDX1, CEBPA, CHN1, CHUK, CISH, CREB1, CSF1R, CSK, CSNK1A1, CSNK1E, CTNNB1, CXCL12, CXCR4, DAPK1, DAXX, DFFA, DRD2, DUSP6, DVL2, EEF2K, EGFR, EP300, EPHA4, ERBB2, ESR1, FANCA, FANCD2, FANCF, FANCG, FAS, FBXW7, FER, FGR, FLT3, FYN, FZD2, GAB1, GAB2, GATA1, GATA4, GDNF, GLI1, GNAQ, GNAS, GRM7, HAT1, HCK, HDAC9, HIPK2, HOXA9, HUS1, ID3, IGF1R, IKBKB, INPP5J, INPPL1, INSR, IRAK1, IRS1, ITGA1, ITGA9, ITGB1, JAK1, JAK2, JAK3, KDR, KIT, KITLG, LCK, LEF1, LIMK1, LRRC7, LYN, MAP2, MAP2K1, MAP2K4, MAP2K5, MAP2K7, MAP3K1, MAP3K13, MAP3K2, MAP3K20, MAP3K3, MAP3K4, MAP3K9, MAP4K1, MAP4K3, MAP4K5, MAPK1, MAPK11, MAPK13, MAPK7, MAPK8, MAPK9, MAPKAPK3, MEF2A, MEF2C, MET, MINK1, MKNK2, MRE11, MRPL28, MST1R, MTOR, MUSK, MYOD1, MYT1, NCK1, NCOA2, NLK, NTRK1, NTRK2, NUP214, PAK1, PAK6, PAX2, PAX5, PDGFRA, PDGFRB, PDK2, PDPK1, PITX2, PKN2, PLAGL1, PLCE1, PLK1, PPARG, PPARGC1A, PRKAR1A, PRKCA, PRKCG, PRKCI, PRKD1, PRKDC, PRKG1, PRRT2, PSEN1, PSEN2, PSMD4, PTCH1, PTEN, PTK2, PTK2B, PTK6, PTPN11, PXN, RAC1, RAD50, RAF1, RALA, RALGDS, RAP1GAP, RB1, RET, ROCK1, ROCK2, ROR2, RPS6KA3, RPS6KA4, SFN, SH3KBP1, SHC1, SKP1, SMAD2, SMAD3, SMAD4, SMAD6, SMARCA4, SMO, SOCS1, SPEN, SPTAN1, SRC, STAT1, STAT3, STK36, STRADB, SUFU, SYK, TAB1, TBP, TCF4, TCF7, TEC, TERT, TFF1, TGFB3, TGFBR1, TGFBR2, TIAM1, TNF, TNFRSF10B, TNFRSF1A, TNFRSF25, TNFSF10, TNFSF12, TNK2, TNKS, TRAF2, TRAF6, TRIO, TWIST1, TYK2, VDR, VRK1, WASF1, XIAP, ZAP70

Column: msb4100200-s12.xls-Supplementary_Table_11-Supplementary_File_11_List_of_the_93_methylated_genes_which_have_been_mapped_onto_the_human_signaling_network
Caption: Supplementary Table 11
Genes (66): APC, APEX1, APP, ATM, ATR, AXIN1, BCL2, BDNF, BRCA1, BRCA2, CCND1, CCND2, CD44, CDH1, CDX1, CTNNB1, CTSD, CXCL12, CXCR4, DAPK1, DRD2, DUSP6, EGR3, ERBB2, ESR1, FANCF, FBXW7, GATA3, GATA4, GDNF, GRM7, HOXA9, MYOD1, MYT1, NTHL1, NTRK2, PAX5, PAX8, PITX2, PLAGL1, PPARG, PRKAR1A, PSEN1, PSEN2, PTEN, RB1, RET, SFN, SMAD2, SMAD3, SMAD6, SOCS1, SPEN, STAT1, STK11, SYK, TERT, TFF1, TGFB3, TGFBR1, TGFBR2, TNFRSF10B, TNFRSF25, TP73, TWIST1, VDR

Column: msb4100200-s9.xls-Supplementary_Table_8-Unnamed_1
Caption: Supplementary Table 8
Genes (2064): AAAS, ABCA1, ABCA3, ABCB10, ABCB7, ABCB8, ABCD4, ABCE1, ABCF2, ABCG1, ABCG2, ABL1, ABL2, ACADM, ACAP1, ACCS, ACP1, ACP3, ACSL5, ACTB, ACTG1, ACTL6A, ACTN1, ACVR1, ACVR1B, ACVR1C, ACVR2A, ACVRL1, ADA, ADAM12, ADAM2, ADAM29, ADAMTS15, ADAMTS18, ADAMTSL3, ADGRA2, ADK, ADM, ADRM1, ADSL, AGA, AGAP2, AGER, AGR2, AGT, AHCY, AICDA, AIF1, AK1, AK2, AK5, AKR1A1, AKR1B1, AKR1B10, AKR1C1, AKR1C2, AKR1C3, AKR7A2, AKT1, AKT2, AKT3, ALB, ALDH1A1, ALDH2, ALDH3A1, ALDOA, ALK, ALKBH1, ALPK1, ALPK2, ALPK3, ALS2, ALS2CL, AMFR, AMH, AMPD1, AMPD2, AMPH, ANAPC2, ANKK1, ANO7, ANP32A, ANTXR1, ANXA1, ANXA10, ANXA11, ANXA2, ANXA4, ANXA5, ANXA6, ANXA7, ANXA8, ANXA9, AP1S2, APBB1IP, APC, APC2, APCS, APEX1, APOA1, APOA2, APOC1, APOD, AR, ARAF, AREG, ARF1, ARF3, ARF4, ARF5, ARF6, ARFGEF1, ARFIP2, ARG2, ARHGAP10, ARHGAP11A, ARHGAP23, ARHGAP6, ARHGAP9, ARHGDIA, ARHGEF11, ARHGEF12, ARHGEF19, ARHGEF25, ARHGEF4, ARID1A, ARL4C, ARMCX1, ARMCX2, ARMCX3, ARSD, ART3, ASL, ASNS, ATF3, ATF4, ATF5, ATM, ATOX1, ATP23, ATP6AP1, ATP8B1, ATR, ATRX, AURKA, AURKB, AURKC, AVEN, AXIN2, AXL, B2M, BABAM2, BAD, BAG1, BAK1, BAMBI, BARD1, BATF, BAX, BCAR1, BCAR3, BCAS2, BCCIP, BCKDHB, BCL10, BCL11A, BCL2, BCL2A1, BCL2L1, BCL2L13, BCL2L2, BCORL1, BCR, BCS1L, BDNF, BECN1, BFAR, BGN, BICRA, BIK, BIN1, BIRC5, BIRC6, BLK, BLM, BLMH, BMI1, BMP10, BMP2K, BMP3, BMP4, BMP5, BMPR1A, BMPR1B, BMPR2, BMX, BNIP3, BNIP3L, BRAF, BRCA1, BRCA2, BRCC3, BRD2, BRD3, BRD4, BRDT, BRIP1, BRMS1, BRSK1, BTC, BTF3, BTG3, BTK, BTN3A3, BUB1B, BUB3, BUD31, BYSL, C1QBP, C1R, C5AR1, CA11, CA12, CA14, CA7, CACNA1A, CAD, CALD1, CALM1, CALM2, CALM3, CALML3, CALR, CALU, CAMK1, CAMK1G, CAMK2A, CAMK2B, CAMK2G, CAMK4, CAMKK2, CAMKV, CANX, CAPG, CAPN11, CAPNS1, CAPZA1, CARD6, CARTPT, CASK, CASP10, CASP2, CASP3, CASP5, CASP7, CASP8, CASP9, CAST, CAV1, CAV2, CBLC, CBS, CCK, CCL2, CCL20, CCL27, CCL5, CCN1, CCN2, CCNA1, CCNB1, CCNB2, CCND1, CCND2, CCND3, CCNE1, CCNF, CCNG1, CCNG2, CCNH, CCNI, CCNK, CCR1, CCR7, CCT2, CD109, CD14, CD151, CD177, CD1A, CD2, CD24, CD248, CD27, CD274, CD34, CD37, CD38, CD4, CD40, CD40LG, CD44, CD46, CD47, CD48, CD53, CD55, CD58, CD59, CD6, CD63, CD68, CD7, CD70, CD72, CD74, CD81, CD82, CD83, CD86, CD9, CDC16, CDC20, CDC23, CDC25A, CDC25B, CDC25C, CDC34, CDC37, CDC42, CDC42BPA, CDC42BPB, CDC42BPG, CDC45, CDC5L, CDC7, CDH1, CDH10, CDH16, CDH18, CDH20, CDIPT, CDK11B, CDK12, CDK13, CDK14, CDK15, CDK17, CDK19, CDK2, CDK3, CDK4, CDK5, CDK5R1, CDK6, CDK7, CDK8, CDK9, CDKL2, CDKL3, CDKL5, CDKN1A, CDKN1B, CDKN2A, CDKN2B, CDKN2C, CDKN2D, CDKN3, CDSN, CEACAM6, CEACAM8, CEBPA, CEBPG, CELA2A, CENPC, CENPE, CEP43, CES1, CFL1, CFLAR, CFP, CGB5, CHD1, CHD1L, CHD5, CHD6, CHEK1, CHEK2, CHGA, CHGB, CHI3L1, CHIC2, CHKB, CHL1, CHMP2A, CHN1, CHUK, CIC, CILK1, CIRBP, CISH, CIT, CITED1, CITED2, CKS1B, CLDN1, CLDN11, CLDN12, CLDN4, CLNS1A, CLU, CNNM4, CNTN1, CNTN4, CNTN6, COL11A1, COL19A1, COL7A1, COL8A1, COL9A3, COPS5, COX5A, COX5B, COX6A1, COX6A2, COX6B1, COX6C, COX8A, CPA1, CPA2, CPB1, CPB2, CPM, CPNE1, CPNE3, CPNE4, CPNE6, CPSF6, CRABP2, CREB1, CREBBP, CRIP1, CRIP2, CRK, CRKL, CRYAB, CRYBA2, CRYBB1, CSAD, CSF1R, CSF3, CSH1, CSK, CSMD3, CSNK1A1, CSNK1D, CSNK1E, CSNK1G2, CSNK2A1, CSRP1, CSRP2, CST3, CST6, CST7, CSTB, CTAG1B, CTAG2, CTCF, CTH, CTIF, CTNNA1, CTNNB1, CTSB, CTSC, CTSD, CTSE, CTSF, CTSG, CTSH, CTSK, CTSL, CTSS, CTSZ, CTTN, CUBN, CUL4A, CUL4B, CX3CL1, CXCL1, CXCL2, CXCL5, CXCL6, CXCL8, CXCR4, CXXC1, CYB5R4, CYBA, CYC1, CYCS, CYP11A1, CYP17A1, CYP1A1, CYP3A5, CYP51A1, CYTL1, DAD1, DAP, DAP3, DAPK1, DAPK2, DAPK3, DAXX, DBF4, DBN1, DCK, DCLK1, DCLK3, DCLRE1A, DCN, DCTD, DCXR, DDB2, DDC, DDIT3, DDR1, DDR2, DDT, DDX10, DDX11, DDX41, DEFA1, DEK, DENND2B, DES, DFFA, DIP2C, DIRAS3, DLC1, DLEC1, DLG5, DLGAP5, DLX4, DMBT1, DMPK, DNAH9, DNAJA1, DNAJA3, DNAJC24, DNAJC7, DNASE1L3, DPAGT1, DPEP1, DPF2, DPH1, DSTYK, DUSP1, DUSP11, DUSP12, DUSP14, DUSP3, DUSP4, DUSP6, DUT, DVL2, DYRK1B, DYRK2, DYRK3, DYRK4, E2F4, E2F6, ECT2, EDN2, EDN3, EDRF1, EEF1A1, EEF1A2, EEF2K, EFNA1, EGFL6, EGFR, EGR2, EHMT1, EI24, EIF1, EIF1AX, EIF1AY, EIF2AK1, EIF2AK2, EIF2AK4, EIF3E, EIF3H, EIF3I, EIF4A3, EIF4E, EIF5A2, ELAC2, ELF3, ELF5, ELK1, ELK3, ELOC, EMD, EMP1, EMP3, ENC1, ENDOG, ENG, ENO1, ENO2, EP300, EPCAM, EPG5, EPHA1, EPHA10, EPHA2, EPHA3, EPHA4, EPHA5, EPHA6, EPHA7, EPHA8, EPHB1, EPHB2, EPHB3, EPHB4, EPHB6, EPS8, ERBB2, ERBB3, ERBB4, ERCC1, ERCC2, ERCC3, ERCC4, ERCC5, ERCC6, ERCC8, ERG, ERGIC3, ERICH1, ERN1, ERN2, ESD, ESPL1, ESR1, ESS2, ETF1, ETNK1, ETS1, ETS2, ETV5, EVI2A, EVL, EWSR1, EXO1, EXOC3L1, EXOC4, EXTL3, EYA4, F2R, FABP3, FABP5, FADD, FADS1, FANCA, FANCC, FANCD2, FANCE, FANCF, FANCG, FAS, FASLG, FASTK, FAT2, FBL, FBXW7, FCGR1A, FCRL5, FDX1, FECH, FEN1, FER, FES, FGD1, FGF1, FGF12, FGF13, FGF18, FGF19, FGF21, FGF23, FGF7, FGFR1, FGFR2, FGFR3, FGFR4, FGR, FH, FHIT, FHL2, FKBP1A, FKBP4, FKBP5, FLCN, FLI1, FLNB, FLT1, FLT3, FLT4, FMOD, FN1, FOLR1, FOS, FOSB, FOSL1, FOSL2, FOXA1, FOXA3, FOXN3, FOXO1, FOXO3, FPGS, FPR1, FRAT1, FRK, FRZB, FSCB, FSCN1, FUS, FXYD2, FXYD3, FXYD5, FXYD6, FXYD7, FYN, FZD7, FZD9, G3BP1, G6PD, GAB1, GADD45A, GADD45G, GAK, GAL, GALNS, GALNT3, GALNT5, GAP43, GAPDH, GAS7, GATA1, GATA2, GATA3, GBP5, GCG, GDI2, GGA1, GGT1, GH2, GJA1, GJA5, GJB1, GJB2, GJB5, GJB6, GLA, GLB1, GLI1, GLO1, GLS, GLUL, GMPS, GNA11, GNAQ, GNAS, GNB4, GNB5, GNG10, GNG11, GNG4, GNRH1, GP9, GPC3, GPD1, GPER1, GPI, GPNMB, GPS2, GPX2, GRB10, GRB2, GRB7, GRIN2D, GRK2, GRK3, GRK4, GRK5, GRK6, GRP, GSK3B, GSN, GSTA2, GSTA3, GSTA4, GSTM2, GSTM3, GSTM4, GSTP1, GSTT1, GSTT2, GTF2A2, GTF2E2, GUCY1A2, GUCY2C, GUCY2D, GUCY2F, GUK1, GZMB, GZMK, H1-0, H1-5, H4C14, HABP2, HAPLN1, HBA1, HBB, HBE1, HCK, HDAC1, HDAC2, HDAC3, HDAC4, HDLBP, HERC1, HEXB, HGF, HHIP, HIC1, HIF1A, HIP1, HIPK1, HIPK2, HIPK3, HK1, HK3, HLA-A, HLA-F, HMG20A, HMGA1, HMGB1, HMGB2, HNF1A, HNRNPA0, HNRNPK, HOXA1, HOXA3, HOXA5, HOXB6, HOXB7, HPR, HPRT1, HRAS, HSF1, HSP90B1, HSPA1A, HSPA1L, HSPB1, HSPB8, HTATSF1, HUS1, HYAL1, HYAL2, ICAM1, ICAM5, ID1, ID2, ID3, IER2, IFI27, IFI35, IFI6, IFITM1, IFNA17, IFNA21, IFNG, IFNGR2, IGBP1, IGF1, IGF1R, IGF2, IGFBP1, IGFBP3, IGFBP4, IGFBP5, IGFBP6, IGFBP7, IKBKB, IL10, IL11, IL13, IL13RA1, IL13RA2, IL15, IL17D, IL18, IL1A, IL1B, IL1RN, IL20, IL24, IL36RN, IL37, IL4, IL6, IL9, ILK, IMPACT, IMPDH2, INHA, INHBB, INHBE, INPP1, INPP5B, INPP5J, INPPL1, INS, INSL4, INSL5, INSL6, INSR, INSRR, IRAK1, IRAK2, IRAK3, IRF1, IRF2, ISG15, ISG20, ISY1, ITGA9, ITGAL, ITGAX, ITGB1, ITGB2, ITGB5, ITK, ITM2B, ITPKA, ITSN2, IVD, JAK1, JAK2, JAK3, JUN, JUNB, JUND, KCNA3, KCNQ5, KDR, KEAP1, KIF22, KIF2C, KIF9, KIR2DL3, KIR3DL1, KISS1, KIT, KLF10, KLF5, KLF6, KLK1, KLK10, KLK2, KLK3, KLK5, KLK6, KLK7, KMT2C, KNTC1, KPNA2, KPNA5, KRAS, KRT13, KRT14, KRT15, KRT17, KRT18, KRT19, KRT20, KRT6A, KRT7, KRT73, KRT8, KSR1, KSR2, KTN1, LATS1, LATS2, LCAT, LCK, LCN2, LDB2, LDHA, LDHB, LDHC, LDLR, LDOC1, LGALS1, LGALS4, LGR6, LIMK1, LIMK2, LITAF, LMNA, LMNB2, LMO7, LMTK1, LMTK2, LMTK3, LPAR2, LPCAT3, LPL, LRBA, LRP2, LRP3, LRR1, LRRC8D, LRRFIP1, LRRK1, LRRK2, LTA, LTK, LTO1, LUM, LYN, LYVE1, LZTS1, MACF1, MAD1L1, MAD2L1, MAF, MAFF, MAFG, MAFK, MAGEE1, MAGEH1, MAK, MAL2, MAMDC4, MANF, MAOA, MAP2, MAP2K1, MAP2K2, MAP2K3, MAP2K4, MAP2K5, MAP2K6, MAP2K7, MAP3K1, MAP3K10, MAP3K12, MAP3K13, MAP3K14, MAP3K19, MAP3K2, MAP3K20, MAP3K3, MAP3K4, MAP3K6, MAP3K7, MAP3K8, MAP3K9, MAP4K1, MAP4K3, MAP4K4, MAP4K5, MAPK1, MAPK10, MAPK11, MAPK12, MAPK13, MAPK14, MAPK15, MAPK3, MAPK6, MAPK7, MAPK8, MAPK9, MAPKAPK2, MAPKAPK3, MARK1, MARK2, MARK4, MAS1, MAST1, MAST2, MAST3, MAST4, MASTL, MATK, MBD4, MBL2, MBOAT7, MCC, MCL1, MCM2, MCM3, MCM4, MCM8, MDC1, MDM2, MELK, MEN1, MERTK, MEST, MET, MFAP1, MGMT, MGP, MIA, MINK1, MINPP1, MKNK2, MKRN3, MLH1, MLH3, MLKL, MLLT11, MMP1, MMP10, MMP11, MMP2, MMP23B, MMP28, MMP7, MMP9, MMUT, MNDA, MOG, MOS, MPL, MRAS, MRE11, MRPL58, MRPS12, MSH2, MSH4, MSH5, MSH6, MSR1, MST1R, MSX2, MT1G, MT1H, MT1X, MT2A, MT3, MTMR3, MTOR, MTREX, MUC1, MUSK, MUTYH, MVD, MX1, MX2, MXI1, MYB, MYBL1, MYBL2, MYC, MYCBP, MYCL, MYCN, MYH1, MYLK, MYLK2, MYO1F, MYO3A, MYO3B, MYOD1, MYOZ2, N4BP2, NAPSA, NAT2, NAT8, NBL1, NBN, NBR1, NCAPH, NCF4, NCKAP1, NCOA4, NCOA6, NDC80, NDP, NDRG1, NDST2, NDUFA12, NDUFA5, NDUFA6, NEFL, NEK1, NEK10, NEK11, NEK4, NEK6, NEK7, NEK8, NEK9, NEU1, NEUROD1, NEUROD2, NEUROG1, NF1, NFIB, NFKBIA, NFYB, NFYC, NGF, NHLH1, NKTR, NKX2-1, NLE1, NLK, NLRC4, NLRP1, NLRP3, NLRP8, NMB, NME1, NME2, NME6, NMI, NMT1, NOG, NOL3, NONO, NOP53, NOTCH1, NPAP1, NPM1, NPR1, NPY1R, NQO1, NR0B1, NR0B2, NR1D1, NR1D2, NR1H2, NR1H3, NR2E1, NR2F1, NR4A1, NR6A1, NRAS, NRBP1, NRBP2, NRCAM, NRG1, NRGN, NRIP1, NSD3, NTF4, NTRK1, NTRK2, NTRK3, NTSR1, NUAK2, NUDCD1, NUDT1, NUDT2, NUDT21, NUDT3, NUDT4, NUDT5, NUDT6, NUDT9, NUP133, NUP214, OBSCN, OCLN, OCRL, ODC1, OLFM1, OPCML, ORC6, ORM1, OSM, OTOF, OXCT1, OXSR1, P2RX7, P2RY14, PAGE1, PAK1, PAK3, PAK4, PAK5, PAK6, PALLD, PARK7, PARP2, PASK, PAWR, PCDHB15, PCGF2, PCNA, PCSK7, PDCD10, PDCD4, PDCD5, PDCD6, PDCD6IP, PDGFB, PDGFRA, PDGFRB, PDGFRL, PDK2, PDK3, PDLIM5, PDPK1, PEA15, PECAM1, PENK, PEPD, PES1, PFDN1, PFDN2, PFDN4, PFDN5, PFN1, PGD, PGF, PGK1, PGK2, PGLYRP1, PGM1, PHB1, PHIP, PHKG1, PHKG2, PHLDA2, PI3, PI4K2A, PIAS3, PIK3C3, PIK3CA, PIK3CG, PIK3R4, PIM1, PIM2, PIN1, PINK1, PINX1, PIP, PIP4K2B, PKDREJ, PKHD1, PKM, PKN1, PKN2, PKNOX1, PLA2G2A, PLA2G2D, PLAT, PLAUR, PLCE1, PLCG1, PLEK, PLEKHA8, PLK1, PLK2, PLP1, PLPP3, PLS3, PLXDC1, PLXDC2, PMEL, PMF1, PML, PMP2, PMS1, PMS2, PNKP, PNRC1, POLA1, POLG, POLH, POLK, POLN, POLR2L, POMC, POR, POU6F2, PPARG, PPIB, PPID, PPIL1, PPIL2, PPIL3, PPM1D, PPM1E, PPP1CC, PPP1R15A, PPP1R1A, PPP2CB, PPP2R1B, PPY, PRDX1, PRDX2, PRDX3, PREX1, PREX2, PRKAA2, PRKACB, PRKACG, PRKCA, PRKCB, PRKCD, PRKCG, PRKCH, PRKCI, PRKCQ, PRKCZ, PRKD1, PRKD2, PRKD3, PRKDC, PRKG1, PRKG2, PRKN, PRL, PRLR, PRM1, PRP4K, PRPH2, PRPS1, PRSS50, PRTN3, PSAP, PSD, PSEN2, PSIP1, PSKH2, PSMB10, PSMB4, PSMB8, PSMB9, PSMC3, PSMD8, PSMD9, PSME3, PSME4, PTAFR, PTCH1, PTEN, PTGDS, PTGFR, PTGS1, PTHLH, PTK2, PTK2B, PTK6, PTK7, PTMA, PTMS, PTN, PTP4A1, PTP4A3, PTPA, PTPN1, PTPN11, PTPN14, PTPN6, PTPRD, PTPRJ, PTPRU, PTTG1, PTTG1IP, PTTG2, RAB11A, RAB26, RAB31, RAB34, RAB35, RAB3A, RAB3D, RAB41, RAB5C, RAB8A, RAB9A, RAC1, RAC2, RAC3, RACK1, RAD17, RAD18, RAD21, RAD23A, RAD23B, RAD50, RAD51, RAD51B, RAD51C, RAD51D, RAD54B, RAD9B, RAF1, RAG1, RALA, RALB, RAN, RAP1A, RAP1GAP, RAP2B, RAPGEF2, RAPGEF6, RAPH1, RARA, RARG, RARS1, RASAL2, RASGRF2, RASL12, RASSF1, RASSF8, RB1, RB1CC1, RBBP4, RBL2, RBM15, RBM22, RBM8A, RCBTB2, REL, RELA, RELB, RERG, RET, RFC3, RFC4, RFX2, RGL1, RHBDF2, RHOA, RHOB, RHOC, RHOG, RHOH, RIF1, RIOK2, RIPK1, RIPK3, RIPK4, RLN1, RNASEH1, RNASEL, RND2, RND3, RNF138, RNF40, RNF6, ROCK1, ROCK2, ROR1, ROR2, ROS1, RPL10, RPL10A, RPL11, RPL12, RPL13, RPL14, RPL15, RPL19, RPL24, RPL27, RPL28, RPL29, RPL3, RPL30, RPL32, RPL34, RPL35, RPL36, RPL38, RPL39, RPL4, RPL41, RPL6, RPL7, RPL7A, RPL8, RPL9, RPP14, RPP30, RPS10, RPS11, RPS13, RPS14, RPS15, RPS16, RPS17, RPS19, RPS2, RPS20, RPS21, RPS25, RPS26, RPS27, RPS28, RPS29, RPS3, RPS5, RPS6, RPS6KA2, RPS6KA3, RPS6KA4, RPS6KA6, RPS6KB1, RPS6KB2, RPS6KC1, RPS7, RPS9, RPSA, RRAGA, RRAS, RRAS2, RRM1, RRP9, RSPH14, RUNX1T1, RUVBL1, RUVBL2, RXRB, RYK, S100A1, S100A11, S100A3, S100A4, S100A6, S100A7, S100A8, S100B, S100P, SART1, SAT1, SBK1, SBNO1, SCARB1, SCARB2, SCGB1A1, SCGB2A2, SCGB3A1, SCN3B, SCNN1B, SCYL1, SCYL2, SDC1, SDC4, SDF2, SDHB, SDHD, SEA, SELENBP1, SEMA5B, SERINC3, SERPINA3, SERPINA5, SERPINB1, SERPINB2, SERPINB3, SERPINB8, SERPINB9, SERPINE1, SERPING1, SERPINH1, SERPINI2, SERTAD1, SESN1, SET, SF3B5, SFRP1, SFRP4, SGCG, SGK1, SGK2, SGK3, SH2D2A, SIAH1, SIX4, SKI, SKP2, SLC18A1, SLC18A3, SLC25A20, SLC29A1, SLC35F2, SLC43A1, SLC44A4, SLC45A3, SLC67A1, SLC6A3, SLC7A5, SLC9A2, SLK, SMAD1, SMAD2, SMAD3, SMAD4, SMAD5, SMARCA4, SMARCA5, SMARCAD1, SMARCAL1, SMARCB1, SMARCC2, SMARCD3, SMARCE1, SMC2, SMG1, SMO, SMR3B, SMU1, SNCA, SNCB, SNCG, SNRK, SOCS2, SOD1, SOD2, SORL1, SOX10, SOX15, SOX30, SOX5, SOX9, SP110, SP2, SPAM1, SPARC, SPEG, SPHK1, SPHK2, SPI1, SPINT1, SPINT2, SPOCK1, SPP1, SPTAN1, SQSTM1, SRARP, SRC, SRD5A1, SRPK2, SRSF1, SRSF2, SRSF6, SST, SSTR1, SSTR2, SSX1, ST13, ST14, ST6GALNAC2, ST7, STARD3, STARD8, STAT1, STAT4, STAT5A, STC2, STEAP2, STK10, STK11, STK16, STK17A, STK17B, STK3, STK31, STK32A, STK32B, STK33, STK36, STK38, STK38L, STK39, STK40, STKLD1, STMN1, STRADB, STRAP, STT3A, STX11, STX18, STX3, STX4, STX5, STX6, STX7, STX8, STYK1, SUFU, SULF2, SULT1A1, SULT2A1, SUMO1, SYK, SYNE1, SYNE2, TACSTD2, TAF1, TAF10, TAF1L, TAGLN, TAOK1, TAOK2, TAOK3, TAP1, TAP2, TBC1D1, TBK1, TBP, TBX22, TCEA1, TCF19, TCF21, TCF7L2, TEC, TECR, TECTA, TEK, TERF1, TERF2, TESK1, TESK2, TEX14, TFAP2A, TFAP2B, TFAP4, TFF1, TFF2, TFF3, TFG, TFIP11, TGFA, TGFB1, TGFB1I1, TGFB3, TGFBR1, TGFBR2, TGM1, THBS3, THOC1, THOC3, THOC5, THOC6, THRA, TIAM1, TIE1, TIMP1, TIMP3, TIMP4, TK1, TLK1, TLK2, TM4SF1, TM4SF4, TMEM11, TMPRSS6, TMSB10, TNF, TNFAIP1, TNFAIP2, TNFAIP3, TNFAIP6, TNFRSF10A, TNFRSF10B, TNFRSF10C, TNFRSF10D, TNFRSF11A, TNFRSF11B, TNFRSF13B, TNFRSF13C, TNFRSF14, TNFRSF17, TNFRSF18, TNFRSF1A, TNFRSF1B, TNFRSF21, TNFRSF25, TNFRSF4, TNFRSF6B, TNFRSF8, TNFRSF9, TNFSF10, TNFSF11, TNFSF12, TNFSF13, TNFSF13B, TNFSF14, TNFSF15, TNFSF18, TNFSF4, TNFSF8, TNFSF9, TNIK, TNK1, TNK2, TNKS, TNNI3, TNNI3K, TNS3, TOB2, TOP1, TOP2A, TOP2B, TOP3A, TOPBP1, TP53, TP53BP1, TP53BP2, TP53INP1, TP63, TP73, TPD52, TPD52L1, TPD52L2, TPM1, TPM2, TPM4, TPSAB1, TPSB2, TPT1, TRADD, TRAF1, TRAF2, TRAF4, TRAIP, TRAM1, TRIB1, TRIB3, TRIM23, TRIM24, TRIM26, TRIM27, TRIM31, TRIM33, TRIO, TRIP10, TRIR, TRPM6, TRPM7, TRRAP, TSG101, TSKU, TSPAN31, TSPAN4, TSPAN6, TSPO, TSSC4, TSSK1B, TTBK1, TTBK2, TTC1, TTC4, TTK, TTLL3, TTN, TTR, TUBA1A, TUBA1C, TUBA4A, TUBB3, TUBG1, TUBG2, TUSC3, TWF1, TWF2, TWIST1, TXN, TXNL1, TYK2, TYMS, TYRO3, UAP1, UBA1, UBAC1, UBB, UBE2B, UBE2C, UBE2I, UBE2N, UBE2V2, UCK2, UGCG, UHRF2, ULK1, ULK2, ULK3, UNC79, UPP1, UQCRC2, UQCRH, UROD, USF1, USP25, USP5, VAV1, VAV2, VAV3, VCL, VEGFA, VEGFB, VEGFC, VEPH1, VHL, VIM, VRK1, WEE1, WHR1, WNK1, WNK2, WNK3, WNK4, WNT1, WNT10B, WNT11, WNT2, WNT5A, WNT6, WNT7A, WNT9A, WRN, WT1, WTAP, WWOX, WWP1, XAB2, XDH, XIAP, XIRP1, XPA, XRCC3, XRCC4, XRCC6, YBX1, YES1, YWHAE, YY1, ZAP70, ZFHX3, ZFP36L1, ZFP36L2, ZFP64, ZFYVE26, ZFYVE9, ZNF133, ZNF318, ZNF442, ZNF569, ZNF668

Column: msb4100200-s8.xls-Supplemenatry_Table_7-Unnamed_3
Caption: Supplementary Table 7
Genes (17): FYN, IKBKB, IRAK1, KIT, MAP2K4, MAP3K4, MTOR, NTRK2, PDGFRA, PDGFRB, PRKCA, PRKDC, RB1, ROCK1, ROCK2, TBP, TRIO
